Paper: PMC6755992
Source: Rummagene, which extracts columns of genes from supplementary tables. Genes are given as human symbols even where the study used another organism, and not in the table's order.

Column: 41388_2019_772_MOESM6_ESM.docx-2-Unnamed_0
Caption: survival (log rank p < 0.01) than those with low TLR9 expression (Supplementary Figure. **4A**)  Supplementary Info Clean
Genes (12): CD68, IL4, CCL22, CCL17, GAPDH, TLR9, CCL2, MT-ND1, CD163, IL13, VEGFA, IL10
